Source: Rummagene, which extracts columns of genes from supplementary tables. Genes are given as human symbols even where the study used another organism, and not in the table's order.

Genes (51): CMTR1, MCL1, SLC25A28, IFIT5, MX1, PARP14, UBA7, HERC6, PLEKHA4, RNF114, IRF9, LGALS3BP, USP18, TREX1, FOXS1, MX2, ZNFX1, RIGI, IFI6, GRN, TRIM25, IRF7, ISG20, ZC3HAV1, PSMF1, XAF1, EIF2AK2, EPSTI1, TDRD7, IFI35, PARP9, IFIT2, TRANK1, ISG15, PARP12, IFI44, ADAR, TMEM140, BPNT1, STAT2, DHX58, NUB1, UBE2L6, AGRN, PNPT1, IFIH1, ABHD1, DTX3L, GBA1, RSAD2, TRIM21
Column: 12864_2016_3176_MOESM4_ESM.xlsx-white-known_and_predicted_protein_interactions_from_String_database_http_string-db_org; 12864_2016_3176_MOESM4_ESM.xlsx-white-Unnamed_1

Genes (35): MMP19, VNN2, HK3, ANKRD22, HCK, SDS, ICAM1, CSF3R, NFE2, RNASET2, NCF4, IL10, CXCR2, FCER1G, FGR, RND1, SLCO4A1, S100A9, VSTM1, PF4, IL1RN, IL1B, SLC11A1, TREM1, ADGRE3, PILRA, CD33, LRRC25, S100A8, LYN, RETN, TGM3, OLR1, S100A12, TLR2
Column: 12864_2016_3176_MOESM4_ESM.xlsx-saddlebrown-known_and_predicted_protein_interactions_from_String_database_http_string-db_org; 12864_2016_3176_MOESM4_ESM.xlsx-saddlebrown-Unnamed_1

Genes (139): HK1, MRPL13, UNC50, NDUFB6, FKBP1A, HINT1, CMC2, ATP6V1E1, LDHA, GNPDA1, SDHAF3, HDAC1, ENO1, SDHAF2, EMC1, CHRAC1, POLD2, ATP6V1H, NEURL1, NDUFB5, NIPSNAP2, GYG1, ERH, MYCBP, ERP29, COPS9, CNOT11, COQ5, GTF2A2, NDUFV3, DPCD, APEX1, COX5A, ATP5F1B, POLR2D, UBE2A, MRFAP1, APOO, PPIL1, ATP5MC3, XPO4, TOMM22, ATP5F1A, TBCA, CDC26, BLOC1S4, ALG14, PIAS2, PFN1, PIGU, JPT1, ARPC4, ISCA2, VAMP3, UQCRC2, EIF4H, RPA1, AP1S1, LDHB, BLVRA, PEX7, TXNRD1, MDH2, YWHAB, IMMT, ATP5PB, TSLIG1, CDK2AP1, SNX1, PGK1, VDAC2, SCAMP3, CDK3, YWHAQ, PKM, TFDP2, ATIC, TMEM70, ALDOA, TIMM21, KCMF1, NMT1, SIRT7, POLE3, CAPNS1, TK2, SNX3, DFFA, CHMP3, EDEM2, CHCHD3, SNX12, PSMD5, TPI1, ATP6V0C, GDE1, COX16, EMC4, PARK7, GALK2, PPP6C, PRDX6, MRPL18, SLX1A, ADIPOR1, POMP, H2AZ1, ODC1, COX7A2, CERS5, VMA21, PGAM1, MIEN1, SRP14, PGP, NIF3L1, HPRT1, CIBAR1, NTAQ1, DPM3, RTCA, ZW10, BRK1, NPRL2, SLC25A5, LAMTOR1, TXNL4A, KCNK1, ANXA2, ABHD11, CS, MED27, C1QBP, MRPL51, GID8, SDHAF1, ZDHHC16, RDH14, UBAC1
Column: 12864_2016_3176_MOESM4_ESM.xlsx-lightgreen-known_and_predicted_protein_interactions_from_String_database_http_string-db_org; 12864_2016_3176_MOESM4_ESM.xlsx-lightgreen-Unnamed_1

Genes (337): RAD18, NCAPG2, RFC2, OGG1, ANLN, CDC20, SPAG5, TFDP1, DBF4, CENPM, NUSAP1, IMPDH1, KIF24, CTCF, BCAP29, PHLDA2, KIF4A, ASPM, RARS2, DSN1, TSPAN2, CHEK2, CDC23, NPC1, PSRC1, DBNL, WDR45, ZWILCH, GPSM2, PIP4K2A, DUSP3, GINS2, WDR76, NUP155, CIT, STOM, CKAP5, POLD3, CCDC18, CCNE1, PLK1, MYB, UBA3, IDH2, NCAPD3, ERI2, MGME1, HACD4, POLE2, EPAS1, MXD3, TCF19, ALG6, CDCA8, GMNN, HMGB3, UIMC1, RFC4, OIP5, TACC3, ST13, VRK1, ANAPC4, TOLLIP, PALB2, TPX2, NUMB, GGCT, ARHGEF39, ITGB5, DONSON, PRC1, SIVA1, CCNA2, CEP72, MELK, NCAPG, TFRC, TRIP13, HYLS1, POLG2, PMF1, CDT1, MCM5, AURKA, SPART, CEP78, PLK4, POLA2, PPP2R1B, LPCAT4, GTSE1, CDAN1, NUP43, GLE1, PAXIP1, CCNF, ARL6IP1, SCARB2, PLSCR4, CKAP2, FBXO5, ERCC6L, NUP205, RAD54B, CHAF1A, SACK1D, CHAF1B, PAM, HSPA12B, FANCG, POLR3GL, FOXM1, GRK6, RFWD3, AASDH, BUB1, SFT2D2, SUV39H1, CDK1, SGO1, RNF103, UBR7, SMC3, POC1A, SRBD1, CEP43, ORC3, ZNF565, CDC25B, RFC5, DTYMK, ZRANB1, TMEM209, POLA1, CCNB2, RCAN3, ASF1B, PLPP3, FBXL6, LGR4, CDC6, SPDL1, CCSAP, BRCA1, ITGB3BP, LAMP2, MCM7, CTSF, FEN1, PCLAF, DUT, NAP1L5, KIFC1, PDXP, CKAP2L, MB21D2, HMGB2, ACP1, TMEM59, GINS4, ACOX1, CDK2, CDCA7, IQGAP3, WEE1, RPA2, REEP4, UNG, SKA3, STRADA, FBXO15, CDCA3, CLIC4, DNAJB2, ENTPD1, FANCI, NECTIN2, HAUS8, SNX9, TAF5, LAMP1, CORO2A, BUB3, TTF2, PRKDC, NDE1, IPO8, RACGAP1, DARS2, PCNA, PINK1, CENPF, SMC4, CENPA, RAD50, UNC13D, SKA2, FAM149B1, TEX2, NRM, GGA2, KIFAP3, STMN1, CDC25C, ATAD5, PLXNB2, CHTF18, HJURP, RAD17, SMC2, FAM20C, TP53I3, CDCA5, CENPO, XRCC1, PIMREG, TOP2A, RMI2, PMCH, LMNB1, E2F8, CYP27A1, MSH6, UHRF1, NSMCE4A, SRGAP1, NDC80, CCNB1, RDM1, CDKN2C, ESPL1, PARPBP, MYBL2, HDAC8, TBC1D12, ZBTB16, PITHD1, RCC1, TIMELESS, NCAPH, ARHGEF12, CDCA4, ANAPC1, TUBD1, ABRACL, MAGOHB, NFE2L1, RNASEH2A, AAAS, MTFP1, MTBP, RHNO1, CDC45, STIL, ELP4, AURKB, POT1, PLEKHA5, EZH2, BORA, ALG10, TK1, TROAP, CDKN1A, SHCBP1, MPHOSPH9, MCM3, NUP210, KIF20A, PUDP, NUP58, NSL1, ATAD2, SHMT2, RNF130, UBE2C, MCPH1, POLH, APEX2, MTIF2, BDH1, TCEAL4, PDK3, KIF23, MFSD1, LMNB2, MSH2, PIF1, CASP2, PRIMPOL, MRPS10, H2AZ2, TDP1, KIF22, KATNB1, ORC6, KIF2C, GINS3, TYMS, DRC4, MUTYH, BIRC5, CEP85, ACAD9, TMBIM4, RRM1, CKS2, DCK, USP48, RRM2, USP53, ING2, IGF2BP3, GABARAPL1, ACOT7, ZWINT, PRIM1, LIG1, STAU1, CENPI, CENPN, CDC42BPB, TMX1, TMBIM1, ORC1, SPC24, KNTC1, PPARG, SLF1, NUP37, CKS1B, KPNA2, DNMT1, SMC1A, DNAJC9, MAD2L1
Column: 12864_2016_3176_MOESM4_ESM.xlsx-red-known_and_predicted_protein_interactions_from_String_database_http_string-db_org; 12864_2016_3176_MOESM4_ESM.xlsx-red-Unnamed_1

Genes (71): BRK1, SLC35E2B, EIF3CL, LRRC28, PKM, CD55, TROAP, FAM149B1, GTPBP6, PMAIP1, LST1, IFI44, SLX9, ANKRD28, FASTKD5, TBCEL, RTF2, PABIR2, IGK, CHCHD10, MICU3, FCGR3A, SS18L2, COA7, FANCG, WDR76, CMTR2, SYNRG, CCDC82, DYNLT2B, CIBAR1, N4BP2L1, PSME3IP1, CLEC2D, DESI2, TCF19, METTL22, PLEKHO2, ADGRE1, EXOSC6, ITGAX, RIC1, INTS14, TMEM140, DONSON, KHDC4, ADM5, RPAP3, EPSTI1, CEP112, TRIM5, PLEKHA4, TMA7, YTHDF3, PITHD1, PCLAF, NAA40, IER5, FAM216A, TSSC4, MAGIX, METTL6, ABRACL, SLAIN1, COMMD8, GPSM3, SZRD1, ST13, CCDC127, ATOSA, IPCEF1
Column: 12864_2016_3176_MOESM8_ESM.xlsx-Sheet6-potential_annotation_for_unknown_genes_based_opon_colosest_network_neighbours

Paper: PMC5094014
